Paper: PMC6204766
Source: Rummagene, which extracts columns of genes from supplementary tables. Genes are given as human symbols even where the study used another organism, and not in the table's order.

Column: bay116.nxml--Unnamed_1
Caption: (3). Information about the other histone modifications and their related enzymes is listed in **Table 1**  Many known histone modifications in S. cerevisiae are provided. Most of the information in this table came from Rando and Winston (3)K5S129K123R2K4K9S10K14K18K23K27K36K56K79R3K8K12K16K20
Genes (12): KRT18, KRT16, KRT5, KRT36, CD1D, KRT20, KRT79, KRT14, KRT9, KRT23, KRT27, KRT4
